Paper: PMC8531010
Source: Rummagene, which extracts columns of genes from supplementary tables. Genes are given as human symbols even where the study used another organism, and not in the table's order.

Column: 41598_2021_289_MOESM3_ESM.xlsx-Sheet1-Supl_Table_2_-_List_of_differentially_expressed_proteins_upon_EDTA_addition
Caption: EDTA does not have a large impact on the overall urinary EV proteome (Fig. **2**)  Supplementary Table 2
Genes (61): ADH5, AKR7A3, ALDH1L1, ALPL, ANGPTL3, ANPEP, APOA1, ATP6V1B1, BBOX1, BGN, CCT5, CDC42, CDH1, CLIC4, CLU, CNDP2, COTL1, CRYL1, CSF1, DPEP1, EFEMP1, FASN, FUCA2, GGT1, GNB1, GPD1, GSN, GSTA2, GSTM2, HBA1, HBB, HSP90AA1, HSP90AB1, HSP90B1, HSPD1, LAP3, LMAN2, LRG1, MPST, NPEPPS, P4HB, PCK1, PLS3, PPP2R1A, PROZ, PRSS8, PSMC5, RHOA, SCPEP1, SFN, SIAE, SLC2A5, SLC3A1, SNED1, SYPL1, TPP1, TUBA4A, TUBB4B, UGP2, VASN, VCP

Column: 41598_2021_289_MOESM2_ESM.xlsx-Sheet1-Suppl_Table_1_-_Overlapping_proteins_between_urine_stored_with_and_without_EDTA
Caption: significantly changed in a time dependent manner, Rho-correlation analysis was performed. Between 9 and 2**1**  Supplementary Table 1
Genes (146): AARS1, ALB, ALDH9A1, ALDOB, AMY1A, APOM, APRT, ATP6AP1, ATP6AP2, ATP6V1E1, ATP6V1H, B3GNT2, BDH2, BLMH, CALR, CAPN1, CBR3, CCT6A, CCT8, CDH19, CDH6, CDHR2, CFL2, CKB, CLUL1, CNDP2, CNTN1, COL6A1, CPE, CPM, CPN2, CPNE3, CPVL, CSE1L, CTSL, CUBN, DRC9, DSC2, DSG2, DST, ERP44, F2, FAM3C, FBLN7, FCER2, FGG, FLNB, FSTL1, FTCD, GAPDH, GDI2, GGT6, GM2A, GPD1L, GPRC5C, GSTA1, GSTA2, H2AC4, H2BC12, HBB, HEG1, HMCN1, HSP90AA1, HSP90AB1, HSPG2, IGLL5, IGSF8, ITFG1, JCHAIN, KNG1, KRT1, KRT10, KRT14, KRT2, KRT5, KRT73, KRT9, LAMC1, LGALS7, LGALS9, LRG1, LRP2, LTA4H, MEGF8, MITD1, MSRA, MXRA8, MYL6, NPNT, NRAS, NUCB1, OAF, OMD, PAPPA2, PCDH1, PCDHGC3, PCK1, PCOLCE, PDZK1IP1, PGAM1, PODXL, POTEI, PPIA, PRDX1, PRSS23, PTPRJ, PTPRS, QPCT, RAB1A, RAB43, RAB7A, RALA, RAN, RAP1B, RAP1GDS1, RARRES1, RBP4, RHOA, RHOF, RNH1, ROBO4, RPL10A, S100A14, SCPEP1, SDF4, SERPINB12, SERPINF1, SERPINF2, SFN, SIAE, SIL1, SLC5A2, SOD3, SPARCL1, SPP1, STK24, SULT1C2, TGFBR3, TGM3, TKFC, TTC38, TUBA3E, TYMP, WASL, YWHAQ, YWHAZ
